Gene lists read by software from the paper's tables and supplementary files (Rummagene). Names were converted to human gene symbols, whatever the organism studied; row order is not kept.

Genes (7): IL4, CCL2, VEGFA, IL17A, IL1B, IL2, IL6
Column: tvst-9-8-3.nxml--Unnamed_0
Caption: (P = 0.000, P = 0.047, P = 0.006, and P = 0.012, respectively) (**Table 2**)  Cytokine Levels in Postsurgical and Nonsurgical EyesAqueous CytokineTGF-β2IL-6IP10MCP-1VEGFIFN-γIL-1IL-4IL-17AIL-2G-CSFIL-12

Paper: PMC7422780
